Paper: PMC13699823
Source: Rummagene, which extracts columns of genes from supplementary tables. Genes are given as human symbols even where the study used another organism, and not in the table's order.

Column: KONI_A_2752644_SM7659.docx-0-Antigen
Genes (12): IL6, BCL2A1, MRGPRX2, IL17A, FGF2, MITF, VEGFA, MMP9, LAMP1, PTPRC, CPA3, CD274
